Source: Rummagene, which extracts columns of genes from supplementary tables. Genes are given as human symbols even where the study used another organism, and not in the table's order.

Genes (7): BDNF EGF FGF2 HGF KITLG LIF VEGFD
Column: v1.xml-Table_1-Unnamed_0

Paper: PMC7666091
